Source: Rummagene, which extracts columns of genes from supplementary tables. Genes are given as human symbols even where the study used another organism, and not in the table's order.

Genes (1249): ABCB1, ABCC10, ABCC4, ABCC6, ABHD14B, ABHD2, ABL2, ABLIM1, ABLIM3, ABT1, ABTB2, ACAP3, ACOT11, ACOX3, ACP6, ACP7, ACRBP, ACSL1, ACSM3, ACTA2, ACTG2, ACTR1A, ADA, ADAM8, ADAMTS20, ADAMTS3, ADGRB2, ADGRE5, ADGRF4, ADGRV1, ADPRH, AEN, AFAP1L2, AGAP3, AGBL2, AGO4, AGPAT1, AHI1, AIF1L, AK1, AKR1C1, ALG10B, ALG8, ALKBH3, ALKBH6, ALPK3, AMIGO1, AMIGO2, AMPD2, AMPD3, AMT, ANGPTL4, ANKLE1, ANKRD13D, ANKRD22, ANKRD27, ANKRD6, ANKRD65, AP5B1, APLP1, APOBEC3A, APOBEC3B, APOBEC3F, APOE, APOL3, ARAP2, ARHGAP10, ARHGAP26, ARHGAP29, ARHGDIB, ARHGEF17, ARHGEF18, ARHGEF19, ARHGEF37, ARHGEF39, ARHGEF4, ARID3A, ARK2N, ARL17A, ARL3, ARL6IP5, ARMCX1, ARMCX6, ARPIN, ARV1, ARVCF, ASB13, ASF1B, ASH2L, ASIC1, ATAD3A, ATAT1, ATG16L2, ATG4A, ATOSB, ATP11A, ATP6V1F, ATP7A, ATP9B, B3GNT3, B4GAT1, BABAM1, BACH2, BARD1, BBC3, BBLN, BCAR3, BCAS4, BCL2, BCL9, BDH2, BDKRB2, BEAN1, BIK, BIN1, BIRC3, BIVM, BLM, BLOC1S5, BMAL1, BMAL2, BNIP3, BORCS5, BPNT1, BRCA2, BRF2, BRME1, BST2, BTG2, BTN2A2, BTN3A1, BTN3A3, C11orf65, C18orf21, C1GALT1C1, C1QTNF1, C1QTNF12, C1QTNF6, C1orf216, C1orf54, C1orf74, C21orf58, C2orf68, C4orf33, C4orf36, C5orf24, CACNB1, CALHM2, CALR, CAPN3, CASP10, CASP6, CBX7, CCBE1, CCDC126, CCDC138, CCDC149, CCDC15, CCDC24, CCDC51, CCDC68, CCDC71, CCDC85B, CCHCR1, CCND3, CCZ1B, CD274, CD44, CD82, CD99L2, CDC25A, CDC42BPG, CDC6, CDH11, CDIN1, CDK18, CDK5RAP2, CDYL, CEBPZOS, CELSR3, CEMIP, CEMIP2, CENPW, CEP295, CERCAM, CERK, CFAP20DC, CFAP251, CFAP418, CFAP54, CFAP74, CFB, CGN, CHD1L, CHEK2, CHKB, CHRNB1, CKLF, CLCN7, CLDND2, CLIP4, CLMB, CLSPN, CLTRN, CMPK2, CMTM1, CNPY4, CNTNAP3, CNTNAP3B, COA6, COL16A1, COL17A1, COL18A1, COL4A1, COL4A6, COL6A1, COMMD9, CORO6, CORO7, CPEB1, CPEB2, CRABP2, CREB5, CREG2, CRELD2, CREM, CRMP1, CRTC2, CRYM, CSGALNACT1, CSMD3, CSTF2, CTBS, CTF1, CTNNAL1, CTTNBP2NL, CUL7, CUTA, CXCL16, CXorf38, CYB5A, CYB5R1, CYP2E1, CYP2R1, CYP4F11, CYP4V2, D2HGDH, DAPP1, DAXX, DCAF15, DCLRE1A, DCLRE1B, DCLRE1C, DCTN5, DCUN1D4, DDAH1, DDIAS, DDR1, DDX60, DDX60L, DENND10, DENND1A, DENND2B, DENND2C, DEPDC4, DEPDC5, DERL2, DET1, DGCR2, DGKA, DGKZ, DGUOK, DHFR, DHTKD1, DHX32, DHX58, DIPK1A, DKK1, DKK3, DMGDH, DMTN, DNAH14, DNAH17, DNAI3, DNAJB5, DNMBP, DNMT3A, DOCK3, DOK4, DPH3, DQX1, DSE, DSN1, DTL, DTNBP1, DUOX1, DUSP10, DUSP19, DUSP8, DYNLT1, E2F1, E2F2, EBP, EEF1AKMT2, EGLN3, EHF, EID2, EIF2AK2, ELAVL2, ELAVL3, ELF4, ELFN2, ELMO2, ELMOD3, ELOVL1, EML3, EML6, ENG, ENO2, ENPEP, ENTPD1, ENTREP1, ENTREP3, EPB41L4B, EPSTI1, ERCC4, ERF, ERP44, ERV3-1, ETS1, EXD3, EXO1, EYA2, EZH1, F8, FADS1, FAM111B, FAM114A1, FAM161A, FAM167B, FAM168A, FAM184A, FAM185A, FAM217B, FAM219A, FAM220A, FAM221A, FAM234B, FAM53A, FAM89A, FAM8A1, FANCA, FANCB, FANCC, FANCI, FANCL, FBXL13, FBXL19, FBXL4, FBXO10, FBXO15, FBXO27, FBXO3, FBXO41, FBXO43, FBXO48, FBXO9, FCGRT, FGD1, FGD6, FGF11, FGFRL1, FHL1, FIGNL1, FKBP9, FLNC, FLT3LG, FMNL2, FN3K, FOSL1, FOXD1, FOXO6, FPGT, FRMD4A, FRMD5, FSD1L, FSTL3, FURIN, FXYD5, FZD2, GAB2, GABBR1, GALK1, GALNT12, GALNT6, GAS6, GATA4, GBGT1, GBP1, GBP2, GBP3, GDAP2, GDF9, GDPD5, GET1, GGA2, GGT6, GJB5, GJC1, GK, GLRB, GM2A, GNA12, GNAZ, GOLGA1, GORAB, GOSR2, GPC4, GPR108, GPR160, GPR176, GPR180, GPRASP2, GPRASP3, GPRIN1, GRAMD1B, GRAMD2B, GRTP1, GSAP, GSDMB, GSTK1, GSTM4, GTF2H2, GTPBP10, H2BC26, H6PD, HACE1, HAGHL, HAUS8, HCN3, HDAC9, HDDC3, HEATR5B, HECTD3, HELZ2, HEMK1, HERC5, HERC6, HHIPL2, HK2, HLA-B, HLA-DOB, HLA-F, HMBS, HMOX1, HMOX2, HPCAL1, HS1BP3, HS2ST1, HSD17B6, HSD3B7, HSPA14, HSPA1A, HSPB1, HSPBP1, HSPG2, HTR1D, HYCC2, HYDIN, ICAM1, IDH2, IFI27, IFI27L2, IFI35, IFI44, IFI44L, IFI6, IFIH1, IFIT1, IFIT2, IFIT3, IFIT5, IFITM1, IFITM3, IFT25, IFT56, IGF2BP2, IGSF9B, IL1A, IL1B, IL1R1, IL1RN, IL24, IL33, IL33R, IL6R, IL7R, ILDR1, IMMP1L, INAVA, INPP5J, INPPL1, INSC, INSIG1, INSIG2, INSR, INTS4, INTS5, INTU, IQCC, IQSEC2, IRAK2, IRF3, IRF5, ISG15, ISG20, ITM2C, ITPKB, KBTBD7, KCNMA1, KCTD11, KDM2B, KDM6B, KIAA1586, KIF3C, KIRREL1, KLC4, KLHDC1, KLHDC7B, KLHL18, KLHL22, KLHL25, KLK8, KRT14, KRT7, KRT81, KYNU, LACC1, LAMA4, LAMB2, LAMB3, LAMTOR4, LAP3, LAT, LAT2, LCAT, LCP1, LENG8, LEPROT, LEPROTL1, LETMD1, LGALS1, LGALS9, LIPA, LMBR1L, LMLN, LMTK3, LOXL2, LOXL3, LRCH1, LRCH4, LRRC46, LRRC8E, LRRIQ3, LSM10, LSM11, LTBP2, LTBP4, LY6E, LYPD6, LYPLAL1, LYST, LZTS2, LZTS3, MAGOHB, MAN2A2, MANF, MAP3K4, MAP7D1, MAPK10, MAPK14, MAPK8IP3, MAPK9, MAPKAPK3, MAPRE3, MAPT, MARCHF8, MARVELD1, MAST2, MASTL, MB21D2, MCM10, MCTS1, MCUB, MDC1, MED22, MED28, MEGF9, MEIOC, METTL14, METTL2B, MFAP2, MFGE8, MGAT5, MGLL, MGMT, MICALL2, MICB, MICOS10, MID1, MID2, MIGA1, MIS18A, MLH1, MLLT10, MMD, MMP1, MMP13, MND1, MOB3B, MOB3C, MORN4, MOSPD1, MOSPD2, MPC1, MPP1, MPP7, MROH7, MSH2, MSMO1, MST1, MST1R, MSTO1, MSX1, MTF1, MTG2, MTMR11, MTMR7, MTURN, MUTYH, MX1, MX2, MXD4, MYBL1, MYEOV, MYL7, MYL9, NAA40, NAGA, NAGK, NAPB, NAT1, NAV3, NBAS, NBPF20, NCAPG, NDRG3, NDRG4, NDUFB3, NECAB3, NEIL1, NEMP2, NFATC4, NFKB2, NFKBID, NHLRC1, NHS, NIPAL3, NKX2-2, NME4, NME7, NMRAL1, NMRK1, NOL4L, NOSTRIN, NPL, NPRL2, NQO2, NR1H3, NR2F6, NRBP2, NT5E, NTF4, NUAK2, NUDT19, NUP62CL, NXT2, OAS1, OAS2, OAS3, OASL, OCIAD2, ODF2L, OGDHL, OLFML2A, OLR1, ORC1, ORC3, ORC4, OSBPL3, OSBPL5, OSCP1, OTOA, OTUB2, OTUD3, OTULINL, P3H1, PABIR1, PACC1, PAFAH2, PAIP2B, PAK1, PAK3, PALB2, PANK1, PANX1, PAPPA2, PAQR7, PARP12, PARP14, PARP3, PARP9, PATL2, PCBD1, PCBP4, PCDHB2, PCYOX1, PDE6D, PDE9A, PDIA4, PDIA6, PDP2, PDSS2, PDX1, PDZD2, PEAR1, PER3, PEX7, PGBD1, PGF, PGPEP1, PHC2, PHF11, PHF13, PHOSPHO2, PHYH, PHYHIP, PI15, PI4K2B, PI4KA, PIEZO1, PIGH, PIK3C3, PKN3, PLA2G4C, PLCH2, PLEK2, PLEKHA4, PLEKHA6, PLEKHG4, PLEKHH1, PLGRKT, PLPP3, PMEL, PMFBP1, PMVK, PNPLA3, PNPLA6, POLA2, POLE2, POLL, POLM, POLN, PORCN, PPEF1, PPIC, PPIF, PPIL3, PPIP5K1, PPM1K, PPP1R18, PPP1R21, PPP1R3C, PPP1R7, PPP2R2C, PPP2R3A, PPP2R5B, PPT2, PRAME, PRIMPOL, PRKAA2, PRKCE, PRLR, PROSER1, PRPS1, PRSS16, PRSS36, PRUNE1, PRUNE2, PSD3, PSMB9, PSMG1, PSORS1C1, PTDSS2, PTER, PTGS1, PTHLH, PTK6, PTPA, PTPDC1, PTPRE, PTPRJ, PTPRM, PWWP2B, PXMP4, PYCR3, QDPR, RAB11FIP5, RAB29, RAB3B, RABAC1, RABGEF1, RABL2A, RABL2B, RAC2, RAD54B, RADIL, RAG1, RAI14, RALB, RALGAPA2, RALGPS1, RAP1GAP, RAPGEF6, RAPSN, RASGRP1, RASSF1, RASSF3, RBBP9, RBFA, RBM43, RCAN3, RCOR3, RELB, RELCH, RELL2, RELT, RFC2, RFXAP, RGL3, RGPD1, RHOBTB1, RIDA, RIGI, RMI1, RMND1, RNF141, RNF157, RNF25, RNF43, RNF5, ROBO3, RP2, RPA2, RPA3, RPP14, RPS6KB2, RPS6KL1, RPUSD2, RRM2, RSAD1, RSAD2, RTKN, RTL10, RTN4IP1, RUSC1, S100A8, S100PBP, S1PR3, SAA2, SACK1E, SALL2, SAMD4A, SAMD9L, SAMHD1, SAP30L, SASS6, SATB1, SAXO1, SBNO2, SCAND3, SCD5, SCLY, SCMH1, SCML1, SCN8A, SCRN3, SDC4, SEC11C, SEC24A, SEC24D, SEC61A2, SELENOK, SELENOP, SEMA3D, SEMA4C, SEPTIN3, SERAC1, SERPINB2, SERTAD4, SETDB1, SFI1, SFR1, SFXN1, SFXN3, SFXN4, SGMS1, SGO1, SGPP2, SGSM3, SH3GL2, SH3RF2, SH3TC2, SHC4, SHFL, SHISA5, SHKBP1, SIMC1, SIRT2, SIRT3, SIRT6, SKP2, SLC10A5, SLC12A4, SLC13A3, SLC15A2, SLC17A5, SLC22A5, SLC25A1, SLC25A12, SLC25A15, SLC25A17, SLC25A22, SLC25A35, SLC25A43, SLC25A45, SLC26A2, SLC26A6, SLC29A2, SLC2A10, SLC30A6, SLC31A1, SLC35B1, SLC35B4, SLC35D2, SLC35E2B, SLC35E3, SLC36A1, SLC37A3, SLC38A9, SLC39A13, SLC46A1, SLC46A3, SLC60A1, SLC67A2, SLC6A6, SLC71A2, SLC9A5, SLC9A7, SLC9A8, SLC9A9, SLCO4A1, SLFN12, SMAD7, SMAP2, SMIM13, SMIM30, SMOX, SMUG1, SMYD4, SNCAIP, SNN, SNX10, SNX11, SNX9, SOX12, SP110, SPAG17, SPAG8, SPARCL1, SPCS3, SPR, SPRED2, SPRY4, SPRYD7, SPTLC3, SRBD1, SREBF2, SREK1IP1, SRXN1, SSH2, SSH3, ST3GAL5, STARD10, STARD4, STAT1, STAT5A, STC1, STEAP4, STIMATE, STK11, STK32C, STOX2, STPG1, STRADB, STX12, STX4, STXBP1, STYXL1, SULT1A1, SVEP1, SVIL, SYNGR1, TAF5, TAFA2, TAP1, TAP2, TARBP1, TBC1D19, TBC1D24, TBC1D2B, TBC1D32, TBC1D4, TBCEL, TBL2, TCAF1, TCEANC2, TCF19, TCFL5, TCP11L1, TDRD7, TDRKH, TDRP, TEAD2, TEAD3, TET1, TEX30, TGFA, TGFB1I1, TGFBRAP1, TGIF2, THEM4, TICAM1, TICRR, TIMM21, TIMM8A, TIPIN, TLCD4, TLR1, TLR3, TM4SF19, TM7SF2, TMEM107, TMEM143, TMEM164, TMEM170B, TMEM177, TMEM201, TMEM205, TMEM216, TMEM218, TMEM267, TMEM40, TMEM41B, TMEM50B, TMEM51, TMEM52, TMEM61, TMEM62, TMEM67, TMEM80, TMEM86A, TMEM8B, TMEM9, TMF1, TMTC4, TNC, TNFAIP3, TNFRSF9, TNFSF12, TNFSF15, TNIP1, TNK2, TNNT1, TNS1, TOM1L2, TOP3A, TOR1B, TOR2A, TPD52, TPGS2, TPMT, TRAF1, TRAK1, TRAM1L1, TRAM2, TRANK1, TRERF1, TRIM22, TRIM32, TRIM34, TRIM45, TRIM5, TRIM56, TRIQK, TRMT2A, TRMT2B, TRMU, TRPM4, TSC22D1, TSC22D4, TSEN34, TSLIG3C, TSPAN1, TSPAN18, TSPAN4, TSPAN9, TSPYL4, TTC13, TTC31, TTC32, TTC33, TTC39A, TTI1, TUB, TUBA4A, TUBB2A, TUBB3, TUBG1, TWF2, UAP1, UBE2J2, UBE2L6, UBE2M, UBE2T, UBN2, UBTD1, UCHL3, UFD1, UFSP2, UGCG, UMAD1, UNKL, UPK3BL1, UQCC1, UROD, UROS, USP18, USP40, VANGL2, VASP, VEGFB, VGLL1, VGLL3, VMA22, VPS28, VPS35L, VPS37A, VRK3, WBP2NL, WDCP, WDR31, WDR47, WDTC1, WFS1, WNT3, WRAP73, WT1, WWC1, XAF1, XNDC1N, XRCC2, YIF1B, YTHDC2, ZBED8, ZBTB4, ZC3HC1, ZCCHC10, ZCCHC2, ZDHHC1, ZDHHC16, ZDHHC2, ZDHHC23, ZDHHC6, ZFP14, ZFP37, ZFP41, ZFP82, ZFP90, ZFYVE27, ZG16B, ZGRF1, ZIC5, ZMIZ2, ZMYND8, ZNF133, ZNF141, ZNF165, ZNF169, ZNF227, ZNF230, ZNF232, ZNF239, ZNF275, ZNF283, ZNF318, ZNF337, ZNF345, ZNF358, ZNF43, ZNF444, ZNF483, ZNF514, ZNF527, ZNF546, ZNF571, ZNF572, ZNF620, ZNF646, ZNF687, ZNF695, ZNF714, ZNF717, ZNF736, ZNF747, ZNF774, ZNF782, ZNF785, ZNF879, ZNF891, ZNG1F, ZNRD2, ZSCAN2, ZSCAN20, ZSCAN22, ZSCAN30, ZSWIM3, ZYG11A, ZZEF1
Column: 41419_2022_4627_MOESM8_ESM.xlsx-S-table5-up_FaDu-DDP_vs_FaDu-Unnamed_1
Caption: devised to yield products across junctions of 4 detected circular DNA structures (Supplementary Table **11**)  Supplementary Table 1-11

Genes (227): AARSD1, ACTG1, ADGRF1, ALDH1A3, ALDH1L2, ANP32A, APOBEC3G, ARL15, AUTS2, BARX2, BBX, BCAM, BICDL1, BIRC2, BMI1, BMP3, BMPR1B, BNC2, BTC, C1QTNF3, C6orf132, CCDC137, CCDC17, CCDC174, CCDC80, CCDC88C, CCN2, CCNA1, CDH13, CEACAM6, CFDP1, CHD2, CLEC2B, CNNM3, CP, CRABP1, CRHR1, CROCC, CTSH, DAB2, DBI, DCAF4, DCLK1, DCXR, DDIT4L, DDX5, DGLUCY, DHRS2, DHRS9, DOCK1, DOCK11, DOCK8, DPF3, DPP7, ECSIT, EGR2, ELF3, EPHB1, ERN2, FAM133B, FKBP2, FOS, FOSB, FOXA1, FREM2, FRMD4B, FRY, FST, FZD10, GADD45B, GALNT13, GCNT3, GCOM1, GDF15, GJB2, GLTP, GNG11, GPATCH4, GPCPD1, GPR146, GULP1, H1-1, H1-4, H2AC13, H2AC16, H2AC8, H2BC13, H2BC14, H2BC3, H3-3B, H3C10, H3C11, H3C2, H3C6, H4C13, H4C2, HAVCR2, HEG1, HMGB3, HMGN5, HNRNPH3, HOXD8, HSD11B2, ID1, ID2, IFFO2, IGFBP2, IGFBP4, JDP2, KANK1, KATNB1, KCNT2, KLHL13, KRT13, KRT15, KRT17, KRT18, KRT4, KRT5, KRT8, LBH, LCN2, LIPE, LRP4, MACROD2, MAP3K5, MARK1, MCTP1, ME3, MEGF10, MEX3B, MKX, MLXIPL, MRPS2, MSR1, MT-ATP8, MT-ND2, MT1X, MUC4, NAPRT, NDUFA12, NEBL, NEDD8-MDP1, NFKBIZ, NR2F2, NR4A2, NRARP, NRG4, NRL, NTN1, NUCLEOLIN, OLAH, P2RY1, PAX9, PBX1, PCLO, PCSK5, PDZK1, PEG10, PFN4, PGM3, PIM3, PITPNC1, PNMA1, PRC1, PRKAR2B, PRKCA, PRKCG, PRTG, PTCH2, PTPRG, QRICH2, RALGDS, RASD1, RASSF2, RFX7, RHOV, RNF150, RPL36AL, RSRC2, RTF1, SACK1A, SDC3, SEMA6D, SIPA1L2, SLC16A9, SLC44A2, SLC4A10, SLC6A12, SLTM, SMARCE1, SMO, SNTB1, SNX18, SOBP, SRP14, ST6GALNAC3, SURF2, SYNPO2, SYT8, TANC2, TARS3, TBX3, TCEAL4, TEN1, TENM3, TFPI2, TGFB2, TGFBI, TGFBR3L, TGM1, TGM2, TLN2, TNFAIP2, TNNI3, TRO, UACA, UBXN1, YAP1, YBX1, ZC3H8, ZNF155, ZNF160, ZNF362, ZNF433, ZNF584, ZNF763
Column: 41419_2022_4627_MOESM8_ESM.xlsx-S-table5-down_FaDu-DDP_vs_FaDu-gene
Caption: devised to yield products across junctions of 4 detected circular DNA structures (Supplementary Table **11**)  Supplementary Table 1-11

Genes (215): AARSD1, ACTG1, ADGRF1, ALDH1A3, ALDH1L2, ANP32A, APOBEC3G, ARL15, AUTS2, BARX2, BBX, BCAM, BICDL1, BIRC2, BMI1, BMP3, BMPR1B, BNC2, BTC, C1QTNF3, C6orf132, CCDC137, CCDC17, CCDC174, CCDC80, CCDC88C, CCN2, CCNA1, CDH13, CEACAM6, CFDP1, CHD2, CLEC2B, CNNM3, CP, CRABP1, CRHR1, CROCC, CTSH, DAB2, DBI, DCAF4, DCLK1, DCXR, DDIT4L, DDX5, DGLUCY, DHRS2, DHRS9, DOCK1, DOCK11, DOCK8, DPF3, DPP7, ECSIT, EGR2, ELF3, EPHB1, ERN2, FAM133B, FKBP2, FOS, FOSB, FOXA1, FREM2, FRMD4B, FRY, FST, FZD10, GADD45B, GALNT13, GCNT3, GCOM1, GDF15, GJB2, GLTP, GNG11, GPATCH4, GPCPD1, GPR146, GULP1, H1-1, H1-4, H2AC13, H2BC13, H3-3B, HAVCR2, HEG1, HMGB3, HMGN5, HNRNPH3, HOXD8, HSD11B2, ID1, ID2, IFFO2, IGFBP2, IGFBP4, JDP2, KANK1, KATNB1, KCNT2, KLHL13, KRT13, KRT15, KRT17, KRT18, KRT4, KRT5, KRT8, LBH, LCN2, LIPE, LRP4, MACROD2, MAP3K5, MARK1, MCTP1, ME3, MEGF10, MEX3B, MKX, MLXIPL, MRPS2, MSR1, MT1X, MUC4, NAPRT, NDUFA12, NEBL, NEDD8-MDP1, NFKBIZ, NR2F2, NR4A2, NRARP, NRG4, NRL, NTN1, NUCLEOLIN, OLAH, P2RY1, PAX9, PBX1, PCLO, PCSK5, PDZK1, PEG10, PFN4, PGM3, PIM3, PITPNC1, PNMA1, PRC1, PRKAR2B, PRKCA, PRKCG, PRTG, PTCH2, PTPRG, QRICH2, RALGDS, RASD1, RASSF2, RFX7, RHOV, RNF150, RPL36AL, RSRC2, RTF1, SACK1A, SDC3, SEMA6D, SIPA1L2, SLC16A9, SLC44A2, SLC4A10, SLC6A12, SLTM, SMARCE1, SMO, SNTB1, SNX18, SOBP, SRP14, ST6GALNAC3, SURF2, SYNPO2, SYT8, TANC2, TARS3, TBX3, TCEAL4, TEN1, TENM3, TFPI2, TGFB2, TGFBI, TGFBR3L, TGM1, TGM2, TLN2, TNFAIP2, TNNI3, TRO, UACA, UBXN1, YAP1, YBX1, ZC3H8, ZNF155, ZNF160, ZNF362, ZNF433, ZNF584, ZNF763
Column: 41419_2022_4627_MOESM8_ESM.xlsx-S-table5-down_FaDu-DDP_vs_FaDu-gene_id
Caption: devised to yield products across junctions of 4 detected circular DNA structures (Supplementary Table **11**)  Supplementary Table 1-11

Genes (41): AGO1, BCAN, BCAR3, BMPR1A, BROX, CIB1, CRKL, DNAJC3, EXT1, F3, GDPGP1, INAFM2, ITSN2, JPH2, KCTD9, MPZL3, NGRN, NNT, NUP50, PAK3, PAX8, PAXIP1, PORCN, PSMB8, PSMB9, QKI, STPG3, STX17, TAP1, TCP11L1, TMEM116, TSNAX, TTLL13, WAPL, WARS2, YES1, ZC3H12A, ZMPSTE24, ZNF107, ZNF805, ZNF83
Column: 41419_2022_4627_MOESM8_ESM.xlsx-S-table6-up_FaDu-DDP_vs_FaDu-association_gene_name
Caption: devised to yield products across junctions of 4 detected circular DNA structures (Supplementary Table **11**)  Supplementary Table 1-11

Genes (90): ABL2, APP, ARFGEF2, ARHGAP10, ATP6V0A1, BIRC2, CANX, CELF1, CHD9, CSPP1, CTNNBIP1, DUSP5, E2F3, EP300, EP400, EXOC4, FAM114A2, FMNL2, FNIP1, FTO, HEXA, INTU, IPO7, ITCH, JMJD1C, KIAA1958, LCLAT1, LETMD1, MAN2A1, MAP2K4, MARCHF7, MCF2L2, MCTP2, MED13, METAP1, MTG1, MYO9B, NEK4, NF1, NFATC3, NFX1, NIPBL, NUP35, PACSIN2, PATJ, PDSS2, PHF20, PIK3C2A, POFUT3, POLA1, PRR14L, PRRC2C, PTCD3, RNF138, RPRD1A, RPRD2, RREB1, RSF1, RUNX1, SEH1L, SF3B3, SHOC2, SLC41A2, SLC9D1, SMG1, SORT1, STIL, STK24, STK3, STX12, SWAP70, TADA2A, TARS1, TBC1D31, TDRD3, TIMM23B, TRERF1, TUBGCP3, TYW1B, UHRF2, USP14, VWA8, WDR26, WLS, WNK1, WSB1, YLPM1, ZBTB11, ZER1, ZNF91
Column: 41419_2022_4627_MOESM8_ESM.xlsx-S-table7-up_FaDu-DDP_vs_FaDu-GeneName
Caption: devised to yield products across junctions of 4 detected circular DNA structures (Supplementary Table **11**)  Supplementary Table 1-11

Genes (109): ACTN1, AGAP1, AGTPBP1, AKAP13, AKAP7, ARHGAP35, ATG2B, ATG7, ATR, BMS1, CARNMT1, CCDC91, CCNB1, CEP350, CEP85, CHD6, CPSF6, CSPP1, CTNNA1, DCUN1D4, DDHD1, DENR, DLG1, DOCK1, DST, ELMOD3, ELP3, EPDR1, ERC1, ERI3, FAM13B, FBXL17, FBXW4, FOXK2, GDI2, HERC4, HNRNPA1L2, HOOK3, HUWE1, IPO9, ITCH, KANSL1, KDM1A, KPNB1, LPAR1, LRBA, LRPPRC, LZIC, MAN1A2, MAP2K4, MCM4, MED13, MKLN1, MPHOSPH9, MSH3, MYPN, NCOR1, OXR1, PCCA, PDPK1, PER2, PGGT1B, PHLDB2, PNN, POLD1, PPFIA1, PSME3IP1, PTBP2, PTPN4, RBL1, RBM39, RILPL1, RNF111, RNF168, RNF169, RPS6KC1, SCAMP1, SENP6, SETD2, SKA3, SLC4A7, SMAD2, SMG1, SNX13, SPATA7, SPIN1, STAG1, STIL, STK39, STRN, TBC1D5, TBCD, TDRD5, TIMM23, TMC5, TOP2A, TUT4, UBE2Q2, UBQLN1, UGGT2, UPF2, URI1, UXS1, WDR27, XPO1, ZBTB11, ZMYM1, ZNF841, ZSWIM6
Column: 41419_2022_4627_MOESM8_ESM.xlsx-S-table7-down_FaDu-DDP_vs_FaDu-GeneName
Caption: devised to yield products across junctions of 4 detected circular DNA structures (Supplementary Table **11**)  Supplementary Table 1-11

Genes (266): A1CF, ACOT7, ACTRT2, ADIPOR1, ADORA1, AGAP6, AGBL4, AJAP1, ARHGEF16, ARL8A, ASAH2, ASAH2B, ASPN, ATPAF1, ATXN7L1, AUH, B3GALT1, BARX1, BCAP29, BEND5, BICD2, BTF3L4, C1orf174, C1orf185, CALML6, CAMTA1, CARD19, CBLL1, CCDC27, CCDC71L, CDHR3, CDK11A, CDK11B, CDK20, CDKN2C, CENPP, CEP104, CERS6, CFAP74, CHD5, CISD1, CKS2, CMPK1, COBLL1, COG5, CSRNP3, CSTF2T, CYB5R1, CYP4A11, CYP4A22, CYP4B1, CYP4X1, CYP4Z1, DFFB, DIRAS2, DKK1, DLD, DMBX1, DMRTA2, DNAJB9, DNAJC11, DNAJC2, DPP4, DUS4L, ECM2, EFCAB10, EFCAB14, ELAVL4, ENO1, EPS15, ERRFI1, ESPN, FAAH, FAAP20, FAF1, FAM120A, FAM120AOS, FAP, FGD3, FIGN, FOXD2, FOXE3, GABRD, GADD45G, GALNT3, GCA, GCG, GNB1, GPR153, GPR22, GPR37L1, GRB14, HBP1, HES2, HES3, HES5, IARS1, ICMT, IFIH1, IPMK, IPPK, ITGB6, KCNAB2, KCNH7, KDM5B, KLHL12, KLHL21, KMT2E, KNCN, KTI12, LAMB1, LAMB4, LGR6, LHFPL3, LRRC41, LRRC47, LURAP1, MAST2, MBL2, MEGF6, MIB2, MKNK1, MMEL1, MMP23B, MOB3C, MORN1, MYOG, NADK, NAMPT, NFIL3, NINJ1, NOL8, NOL9, NPHP4, NRCAM, NRDC, NSUN4, NUTM2F, NXNL2, OGN, OMD, ORC5, OSBPL9, PANK4, PARG, PARK7, PCDH15, PDZK1IP1, PER3, PEX10, PHF13, PHF2, PIK3CG, PIK3R3, PLA2R1, PLCH2, PLEKHG5, PMPCB, PNPLA8, POMGNT1, PPFIA4, PPP1R12B, PRDM16, PRKAR2B, PRKCZ, PRKG1, PRXL2B, PSMC2, PSMD14, PTPDC1, PTPN7, PUS7, RAB3B, RABIF, RAD54L, RBMS1, RELN, RER1, RERE, RINT1, RNF11, RNF207, ROR2, RPL22, S1PR3, SCN1A, SCN2A, SCN3A, SCN7A, SCN9A, SECISBP2, SEMA4D, SGMS1, SHC3, SKI, SLC26A3, SLC26A4, SLC26A5, SLC35E2B, SLC38A11, SLC45A1, SLC4A10, SLC5A9, SLC71A2, SMIM1, SPATA31E1, SPATA6, SPIN1, SPTLC1, SRPK2, STIL, STK39, SUSD3, SYK, SYPL1, SYT2, TAL1, TANK, TAS1R1, TBR1, TEX38, TFAM, THAP3, THAP5, TIMM23B, TMEM183A, TMEM52, TNFRSF14, TNFRSF25, TNFRSF9, TP73, TPRG1L, TRABD2B, TSPAN1, TTC21B, TTC34, TTC39A, TXNDC12, UBE2D1, UBE2T, UQCRH, UTS2, VAMP3, WASHC2A, WNK2, WRAP73, XIRP2, ZBTB48, ZNF100, ZNF169, ZNF208, ZNF257, ZNF429, ZNF43, ZNF430, ZNF431, ZNF484, ZNF493, ZNF66, ZNF676, ZNF708, ZNF714, ZNF729, ZNF738, ZNF85, ZWINT
Column: 41419_2022_4627_MOESM8_ESM.xlsx-S-table8-up_FaDu_DDP_vs_FaDu-gene_id
Caption: devised to yield products across junctions of 4 detected circular DNA structures (Supplementary Table **11**)  Supplementary Table 1-11

Genes (269): A1CF, ACOT7, ACTRT2, ADIPOR1, ADORA1, AGAP4, AGAP6, AGBL4, AJAP1, ARHGEF16, ARL8A, ASAH2, ASAH2B, ASPN, ATPAF1, ATXN7L1, AUH, B3GALT1, BARX1, BCAP29, BEND5, BICD2, BTF3L4, C1orf174, C1orf185, CALML6, CAMTA1, CARD19, CBLL1, CCDC27, CCDC71L, CDHR3, CDK11A, CDK11B, CDK20, CDKN2C, CENPP, CEP104, CERS6, CFAP74, CHD5, CISD1, CKS2, CMPK1, COBLL1, COG5, CSRNP3, CSTF2T, CYB5R1, CYP4A11, CYP4A22, CYP4B1, CYP4X1, CYP4Z1, DFFB, DIRAS2, DKK1, DLD, DMBX1, DMRTA2, DNAJB9, DNAJC11, DNAJC2, DPP4, DUS4L, ECM2, EFCAB10, EFCAB14, ELAVL4, ENO1, EPS15, ERRFI1, ESPN, FAAH, FAAP20, FAF1, FAM120A, FAM120AOS, FAP, FGD3, FIGN, FOXD2, FOXE3, GABRD, GADD45G, GALNT3, GCA, GCG, GNB1, GPR153, GPR22, GPR37L1, GRB14, HBP1, HES2, HES3, HES5, IARS1, ICMT, IFIH1, IPMK, IPPK, ITGB6, KCNAB2, KCNH7, KDM5B, KLHL12, KLHL21, KMT2E, KNCN, KTI12, LAMB1, LAMB4, LGR6, LHFPL3, LRRC41, LRRC47, LURAP1, MAST2, MBL2, MEGF6, MIB2, MKNK1, MMEL1, MMP23B, MOB3C, MORN1, MSMB, MYOG, NADK, NAMPT, NCOA4, NFIL3, NINJ1, NOL8, NOL9, NPHP4, NRCAM, NRDC, NSUN4, NUTM2F, NXNL2, OGN, OMD, ORC5, OSBPL9, PANK4, PARG, PARK7, PCDH15, PDZK1IP1, PER3, PEX10, PHF13, PHF2, PIK3CG, PIK3R3, PLA2R1, PLCH2, PLEKHG5, PMPCB, PNPLA8, POMGNT1, PPFIA4, PPP1R12B, PRDM16, PRKAR2B, PRKCZ, PRKG1, PRXL2B, PSMC2, PSMD14, PTPDC1, PTPN7, PUS7, RAB3B, RABIF, RAD54L, RBMS1, RELN, RER1, RERE, RINT1, RNF11, RNF207, ROR2, RPL22, S1PR3, SCN1A, SCN2A, SCN3A, SCN7A, SCN9A, SECISBP2, SEMA4D, SGMS1, SHC3, SKI, SLC26A3, SLC26A4, SLC26A5, SLC35E2B, SLC38A11, SLC45A1, SLC4A10, SLC5A9, SLC71A2, SMIM1, SPATA31E1, SPATA6, SPIN1, SPTLC1, SRPK2, STIL, STK39, SUSD3, SYK, SYPL1, SYT2, TAL1, TANK, TAS1R1, TBR1, TEX38, TFAM, THAP3, THAP5, TIMM23, TIMM23B, TMEM183A, TMEM52, TNFRSF14, TNFRSF25, TNFRSF9, TP73, TPRG1L, TRABD2B, TSPAN1, TTC21B, TTC34, TTC39A, TXNDC12, UBE2D1, UBE2T, UQCRH, UTS2, VAMP3, WNK2, WRAP73, XIRP2, ZBTB48, ZNF100, ZNF169, ZNF208, ZNF257, ZNF429, ZNF43, ZNF430, ZNF431, ZNF484, ZNF493, ZNF66, ZNF676, ZNF708, ZNF714, ZNF729, ZNF738, ZNF85, ZWINT
Column: 41419_2022_4627_MOESM8_ESM.xlsx-S-table8-up_FaDu_DDP_vs_FaDu-gene_name
Caption: devised to yield products across junctions of 4 detected circular DNA structures (Supplementary Table **11**)  Supplementary Table 1-11

Genes (799): A3GALT2, AARS1, ABHD12B, ACD, ACER2, ACTL9, ADAMTS10, ADAMTSL1, ADGRB2, ADGRD2, AGRP, AGTPBP1, AK1, AK2, AMPH, ANGPTL2, ANGPTL4, ANGPTL6, ANKRD63, ANLN, AOAH, AP1G1, APOBEC2, APOBEC4, AR, ARF6, ARPC5, ARPC5L, ARR3, ARSK, ASB6, ASPN, ATG4D, ATL1, ATP5IF1, ATP6V0D1, ATXN1L, AUH, AUTS2, AWAT1, AWAT2, AZIN2, B3GNT9, BAHD1, BBLN, BBS9, BCAP29, BDH2, BEAN1, BICD2, BMF, BMPER, BNC2, BSDC1, BTBD9, BUB1B, BYSL, C16orf86, C1orf21, C5, C6orf132, C9orf153, C9orf50, C9orf78, CA7, CACNA1E, CALB2, CALN1, CARD19, CARMIL2, CAST, CBFB, CBLL1, CCDC171, CCDC28B, CCDC32, CCDC9B, CCL25, CCND3, CD209, CD320, CDC37, CDH1, CDH16, CDH3, CDH5, CDK20, CDK9, CDKL1, CDKN2A, CDKN2B, CDX4, CENPE, CENPP, CENPT, CERCAM, CERS4, CES2, CES3, CES4A, CFAP157, CHD1, CHIC1, CHST14, CHST4, CHTF8, CIAO2B, CISD2, CITED1, CIZ1, CKLF, CKLF-CMTM1, CKS2, CLEC18A, CLEC18B, CLEC18C, CLEC4G, CLEC4M, CMTM1, CMTM2, CMTM3, CMTM4, CMTR2, CNTLN, CNTRL, COG4, COG8, COL16A1, COL5A3, COLGALT2, COQ4, CRAT, CRB2, CTCF, CTRL, CTSL, CTXN1, CXCR3, CXorf65, CYB5B, DAAM2, DAB2IP, DAPK1, DCDC2B, DDX19A, DDX19B, DDX28, DENND1A, DENND4C, DGAT2L6, DHODH, DHX38, DHX9, DIRAS2, DISP2, DLD, DLG3, DMAC2L, DMRTA1, DMRTC1B, DNAAF2, DNAH8, DNAJB9, DNM1, DNMT1, DOLK, DOLPP1, DORIP1, DPEP2, DPEP3, DPM2, DPY19L1, DUS2, DUS4L, DYNC1LI2, DYNC2I2, E2F4, ECM2, EDA, EDA2R, EDC4, EDEM3, EEIG1, EEPD1, EFNB1, EIF2AK4, EIF3G, EIF3I, ELAVL1, ELL2, ELMO1, ELMO3, ENDOG, ENG, ENKD1, EPB41, EPDR1, ERAP1, ERAP2, ERCC6L, ERVV-1, ERVV-2, ESRP2, EVI5L, EXOC3L1, EXOSC6, FA2H, FABP3, FAM120A, FAM120AOS, FAM167B, FAM174A, FAM229A, FAM81B, FANCM, FBN3, FBXL12, FBXL8, FCER2, FCSK, FDX2, FGD3, FHOD1, FKBP3, FNDC5, FOCAD, FOXO4, FOXP4, FPGS, FRMD6, FRS3, FSIP1, GADD45G, GALNT17, GAPVD1, GARNL3, GAS1, GCNA, GDPD2, GFOD2, GJB1, GLE1, GLG1, GLO1, GLP1R, GLRX, GLUL, GMEB1, GNG2, GOLGA1, GOLGA2, GOLM1, GPR141, GPR150, GPR176, GPR21, GPR22, GSN, GUCA1A, GUCA1B, HACD4, HAS3, HAUS6, HCRTR1, HDAC1, HDAC8, HEPH, HERPUD2, HMCN1, HMGB4, HNRNPM, HP, HPCA, HPR, HSD11B2, HSF4, HSPA5, HYDIN, IARS1, ICAM1, ICAM3, ICAM4, ICAM5, IER5, IER5L, IFNA1, IFNA10, IFNA13, IFNA14, IFNA16, IFNA17, IFNA2, IFNA21, IFNA4, IFNA5, IFNA6, IFNA7, IFNA8, IFNB1, IFNE, IFNW1, IGBP1, IL2RG, IL34, IPPK, IQCC, ISCA1, IST1, ITGB1BP2, IVD, IVNS1ABP, KANK3, KCNK16, KCNK17, KCNK5, KCTD19, KEAP1, KHDRBS1, KIAA1614, KIF4A, KIF6, KLHDC1, KLHDC2, KLHL28, KLHL9, KNL1, KNSTRN, KPNA6, KYAT1, L2HGDH, LAMB1, LAMB4, LAMC1, LAMC2, LAPTM5, LAS1L, LCAT, LCK, LCN2, LHX2, LHX6, LIX1, LMX1B, LNPEP, LRFN2, LRR1, LRRC36, LRRC8A, LRRC8E, LRSAM1, MANBA, MAP2K7, MAP4K5, MAPKAP1, MARCHF2, MARCKSL1, MARVELD3, MATCAP1, MATCAP2, MATN1, MBD3L1, MCEMP1, MDFI, MDGA2, MECR, MED12, MED18, MED20, MGAT2, MIGA2, MIS18BP1, MLKL, MLLT3, MOCS1, MORN5, MR1, MRPL28, MRPL4, MRPS10, MRRF, MSN, MTAP, MTSS2, MUC16, MVB12B, MYO1F, NAA35, NAE1, NAIF1, NALF2, NAP1L2, NCF2, NCR2, NDUFA8, NEK6, NEMF, NFAT5, NFATC3, NFIL3, NFKB1, NFYA, NHSL2, NHSL3, NIBAN1, NIBAN2, NID2, NIN, NINJ1, NIP7, NKAIN1, NLGN3, NME8, NMNAT2, NOB1, NOL3, NOL8, NONO, NPIPB15, NPL, NPSR1, NQO1, NR5A1, NR6A1, NRCAM, NRN1L, NSUN5, NTMT1, NUP188, NUTF2, NXNL2, OARD1, ODF2, ODR4, OGN, OGT, OLFM2, OLFML2A, OMD, OPHN1, OPRD1, OR1J1, OR1J2, OR1J4, OR1K1, OR1L1, OR1L3, OR1L4, OR1L6, OR1L8, OR1M1, OR1N1, OR1N2, OR1Q1, OR2Z1, OR5C1, OR7D2, OR7D4, OR7E24, OR7G1, OR7G2, OR7G3, OTUD6A, P2RY11, P2RY4, PABPC1L2A, PABPC1L2B, PARD6A, PBX3, PCP2, PCSK1, PDC, PDCL, PDE4A, PDF, PDP2, PDPR, PDZD11, PEF1, PET100, PGAP6, PGC, PHACTR4, PHAF1, PHC2, PHF2, PHGR1, PHKA1, PHLPP2, PHYHD1, PIN1, PIN4, PIP5KL1, PJA1, PKN3, PLA2G15, PLA2G4A, PLCB2, PLEKHG4, PLIN2, PMFBP1, PNPLA8, POLE2, POM121, PPAN, PPAN-P2RY11, PPP6C, PRAM1, PRG4, PRMT7, PRPF39, PRR36, PRRX2, PSIP1, PSKH1, PSMB10, PSMB7, PSMD7, PTGES, PTGES2, PTGS1, PTGS2, PTP4A2, PTPA, PTPRU, PTRH1, PUM1, PYGL, RAB11B, RAB14, RAB41, RAB42, RABEPK, RABGAP1, RAD51, RALGPS1, RANBP10, RASGRP1, RAVER1, RBBP4, RBM18, RC3H2, RCC1, RDH8, RETN, RFESD, RFWD3, RGL1, RGMB, RGS16, RGS8, RGSL1, RHOBTB3, RIOK2, RIPOR1, RNASEL, RNF19B, RNF2, ROR2, RP9, RPL10L, RPL12, RPL35, RPL36AL, RPS28, RPS29, RPS4X, RPS6, RPUSD2, RRAD, RRAGA, RTL5, RTRAF, S100PBP, S1PR2, S1PR3, S1PR5, SAV1, SAXO1, SAYSD1, SBDS, SCAI, SDC3, SECISBP2, SEMA4D, SEPTIN7, SERINC2, SESN2, SET, SF3B3, SFRP4, SH2D3C, SH3GL2, SH3GLB2, SHC3, SHCBP1L, SHFL, SKIC3, SLC12A4, SLC24A2, SLC25A25, SLC26A3, SLC26A4, SLC27A4, SLC2A8, SLC39A8, SLC7A3, SLC7A6, SLC7A6OS, SLC9A5, SLC9B1, SLC9B2, SMG7, SMPD3, SNAPC2, SNAPC3, SNRNP40, SNTB2, SNX12, SOS2, SPATA31E1, SPATA9, SPIN1, SPOCD1, SPOUT1, SPRED1, SPTAN1, SPTLC1, SRP14, SRSF4, ST3GAL2, ST6GALNAC4, ST6GALNAC6, ST8SIA4, STARD3NL, STARD8, STOM, STRBP, STX6, STXBP1, STXBP2, SUSD3, SWI5, SWT1, SYK, SYNC, TACR3, TAF1, TAF12, TAF8, TANGO6, TAT, TBC1D13, TBX20, TEDDM1, TERB1, TERF2, TEX11, TFEB, TGFBR3L, THAP11, THAP5, THBS1, TIMM44, TINAGL1, TK2, TMCO5A, TMED6, TMEM200B, TMEM208, TMEM234, TMEM39B, TMEM54, TMX1, TOGARAM1, TOMM6, TOR1A, TOR1B, TOR2A, TPPP3, TPR, TRADD, TRAPPC5, TREM1, TREM2, TREML1, TREML2, TREML4, TRIM50, TRIM62, TRIM74, TRIM9, TRMT1L, TRNAU1AP, TRUB2, TSEN15, TSLIG1, TSLIG3B, TSNAXIP1, TSPO2, TSSK3, TTC16, TTLL11, TUT7, TXLNA, TXNL4B, TYK2, TYW1, UBE2D3, UBL5, UNC5CL, URM1, USP20, USP49, UTP4, VAC14, VCPKMT, VN1R2, VN1R4, VPS4A, VSIG4, WDR38, WNK2, WWP2, XAB2, YARS1, YIPF6, YTHDF2, ZBTB26, ZBTB34, ZBTB43, ZBTB6, ZBTB8A, ZBTB8B, ZC3H12B, ZCCHC17, ZDHHC1, ZDHHC12, ZER1, ZFAND3, ZFHX3, ZFP90, ZGLP1, ZMYM3, ZNF100, ZNF121, ZNF160, ZNF177, ZNF19, ZNF23, ZNF253, ZNF266, ZNF28, ZNF317, ZNF320, ZNF347, ZNF362, ZNF414, ZNF415, ZNF426, ZNF429, ZNF430, ZNF431, ZNF468, ZNF484, ZNF486, ZNF493, ZNF525, ZNF558, ZNF559, ZNF559-ZNF177, ZNF560, ZNF561, ZNF562, ZNF600, ZNF611, ZNF626, ZNF648, ZNF66, ZNF665, ZNF677, ZNF682, ZNF699, ZNF701, ZNF708, ZNF714, ZNF737, ZNF738, ZNF765, ZNF79, ZNF816, ZNF816-ZNF321P, ZNF821, ZNF83, ZNF845, ZNF846, ZNF85, ZNF90, ZNF93, ZSCAN20
Column: 41419_2022_4627_MOESM8_ESM.xlsx-S-table8-down_FaDu_DDP_vs_FaDu-gene_id
Caption: devised to yield products across junctions of 4 detected circular DNA structures (Supplementary Table **11**)  Supplementary Table 1-11

Paper: PMC8863882 (part 2 of 3)
